Paper: PMC12326672
Source: Rummagene, which extracts columns of genes from supplementary tables. Genes are given as human symbols even where the study used another organism, and not in the table's order.

Column: 12915_2025_Article_2338.nxml-Table_9-Rank
Genes (14): DRD1 GABRE CHRM5 HTR1B HTR1A GABRG2 ADRA1D HTR7 DRD5 GABRB2 HTR4 DRD3 GABRQ ADRA2B
